Paper: PMC9719872
Gene lists read by software from the paper's tables and supplementary files (Rummagene). Names were converted to human gene symbols, whatever the organism studied; row order is not kept.

Column: mmc1.docx-2-Gene_name
Caption: Multimedia component
Genes (8): CMKLR1, FPR2, GPR101, GPR18, GPR32, GPR37, HPRT1, LGR6
